Paper: PMC11481889
Gene lists read by software from the paper's tables and supplementary files (Rummagene). Names were converted to human gene symbols, whatever the organism studied; row order is not kept.

Column: mbio.01002-24.nxml-TABLE_2-Suppressor_name
Genes (9): SP1, SP2, SP3, SP4, SP5, SP6, SP7, SP8, SP9
